Paper: PMC13617773
Gene lists read by software from the paper's tables and supplementary files (Rummagene). Names were converted to human gene symbols, whatever the organism studied; row order is not kept.

Column: v1.xml-Table_1-Malignancies
Genes (23): HOXC8, HOXA7, HOXB9, HOXA6, HOXA11, HOXD4, HOXB8, HOXC10, HOXB13, HOXB5, HOXC6, HOXD8, HOXA9, HOXD9, HOXB4, HOXD3, HOXA10, HOXA13, HOXD10, HOXA5, HOXC9, HOXB7, HOXC4
